Paper: PMC8452722
Source: Rummagene, which extracts columns of genes from supplementary tables. Genes are given as human symbols even where the study used another organism, and not in the table's order.

Column: 41598_2021_Article_98131.nxml--A
Caption: promising correlations between TNFSF4 and ERBB2, KRAS, and TP53 were confirmed (Fig. S3, Table **1**)  The analysis tested in 276 pairs between the 24 tracks in the OncoPrint to reveal the connections among immunotherapies related genesTNFSF18CD48PDCD1LG2TP53NECTIN2LGALS9CD70CD200CD86HHLA2TNFRSF14PVRCD44
Genes (17): PVR VTCN1 CD274 KRAS CD80 CD44 HHLA2 VSIR ALDH1A1 TNFSF18 TNFSF9 ERBB2 CD200 CD86 PDCD1LG2 NECTIN2 TNFSF4

Column: 41598_2021_Article_98131.nxml--B
Genes (13): CD44 LGALS9 PVR NECTIN2 PDCD1LG2 TNFRSF14 TP53 HHLA2 CD48 CD86 CD70 TNFSF18 CD200
